Gene lists read by software from the paper's tables and supplementary files (Rummagene). Names were converted to human gene symbols, whatever the organism studied; row order is not kept.

Genes (8): CASP9, THBS1, CASP3, FAS, ANG, BAX, BCL2, UBE2K
Column: CMJ-131-161.nxml--Gene
Caption: tissues was extracted using TRIzol reagent according to standard protocols. Primers are listed in **Table 2**  Primers for real time PCRBAXBCL2UBE2KCASP3CASP9p53FASANGVEGF-ATSP-1ACTIN

Paper: PMC5776846
